Paper: PMC10873952
Gene lists read by software from the paper's tables and supplementary files (Rummagene). Names were converted to human gene symbols, whatever the organism studied; row order is not kept.

Column: 13062_2024_458_MOESM2_ESM.xlsx-PEROXISOMAL_PROTEOMICS-Unnamed_1
Genes (167): ABCD1, ABCD2, ABCD3, ABCD4, ABHD14B, ACAA2, ACAD10, ACAD9, ACADL, ACADM, ACADS, ACADSB, ACADVL, ACAT1, ACAT2, ACBD4, ACBD5, ACOT1, ACOT12, ACOT4, ACOT6, ACOT8, ACOX1, ACOX2, ACOX3, ACOXL, ACSL1, ACSL3, ACSL4, ACSL5, ACSL6, ACSM2A, ACSM2B, ACSM3, ACSS1, ACTG1, ADH1A, AKAP11, ALDH3A2, AMACR, AOC1, ARF1, ATAD1, BAAT, CAT, CAV1, CCDC18, CCDC33, CD33, CMBL, CNOT1, CPS1, CPT2, CRYM, CYB5A, CYB5R3, DECR1, DECR2, DEPP1, DHRS2, DHRS4, DHRS7B, DNM1L, ECH1, ECHS1, ECI1, ECI2, FABP1, FDPS, FIS1, FNDC5, G6PD, GBF1, GDAP1, GLS, GNPAT, GPD1, GRHPR, GSTK1, HACL1, HADH, HADHB, HK1, HK2, HMGCL, HMGCS2, HSDL2, HSPD1, IDE, IDH2, IDI1, IDI2, IMPDH2, ISOC1, LACC1, LACTB2, LDHA, LONP2, MAP2K2, MARF1, MAVS, MDH1, MFF, MGST1, MPV17, MTARC1, MTARC2, MUL1, MVD, MYO5A, NBR1, NHERF1, NOS2, NUDT12, NUDT19, NUDT7, OXCT1, PAICS, PAOX, PDIA6, PECR, PEX1, PEX10, PEX12, PEX13, PEX14, PEX16, PEX19, PEX2, PEX26, PEX3, PEX5, PEX5L, PEX6, PEX7, PIK3C3, PJVK, PLAAT1, PMVK, POMC, PRDX1, PRDX5, PXMP2, PXMP4, PXT1, RAB2A, RAB8B, RHOA, RIDA, RXYLT1, SAMD4A, SCCPDH, SCP2, SLC25A20, SOD1, SOD2, STING1, SYT7, SZT2, TKT, TTC1, UGT1A1, URAD, VIM, VPS13D, VWA8, XDH

Column: 13062_2024_458_MOESM2_ESM.xlsx-PATHWAY-GENES-Gene; 13062_2024_458_MOESM3_ESM.xlsx-Hs_Transcriptomics-Gene; 13062_2024_458_MOESM3_ESM.xlsx-Hs_Proteomics-Gene
Genes (77): ABCD1, ABCD2, ABCD3, ACAA1, ACAA2, ACAD10, ACAD9, ACADL, ACADM, ACADS, ACADSB, ACADVL, ACBD4, ACBD5, ACOT4, ACOT8, ACOX1, ACOX2, ACOX3, AGPS, ALDH3A2, AMACR, BAAT, CAT, CPT1A, CPT1B, CPT1C, CPT2, CROT, DAO, DDO, DECR1, DNM1L, ECHS1, ECI1, ECI2, EHHADH, EPHX2, FAR1, FAR2, FIS1, GDAP1, GNPAT, GSTK1, HACL1, HADH, HADHA, HADHB, HSD17B4, LONP2, MFF, NBR1, PEX1, PEX10, PEX11A, PEX11B, PEX11G, PEX12, PEX13, PEX14, PEX16, PEX19, PEX2, PEX26, PEX3, PEX5, PEX6, PEX7, PHYH, PXMP2, PXMP4, SLC25A17, SLC25A20, SLC27A2, SQSTM1, TRIM37, TYSND1

Column: 13062_2024_458_MOESM2_ESM.xlsx-PATHWAY-GENES-Ensemble_ID_Hs
Genes (77): ABCD1, ABCD2, ABCD3, ACAA1, ACAA2, ACAD10, ACAD9, ACADL, ACADM, ACADS, ACADSB, ACADVL, ACBD4, ACOT4, ACOT8, ACOX1, ACOX2, ACOX3, AGPS, ALDH3A2, AMACR, CPT1A, CPT1B, CPT1C, CPT2, CROT, DAO, DECR1, DECR2, DHRS7B, DNM1L, ECHS1, ECI1, ECI2, EHHADH, EPHX2, FAR2, FIS1, GDAP1, GNPAT, GSTK1, HACL1, HADH, HADHA, HADHB, HAO1, HSD17B4, LONP2, MFF, NBR1, NUDT7, PAOX, PEX1, PEX10, PEX11A, PEX11B, PEX11G, PEX12, PEX13, PEX14, PEX16, PEX19, PEX2, PEX26, PEX3, PEX5, PEX6, PEX7, PHYH, PXMP2, PXMP4, SLC25A17, SLC25A20, SLC27A2, SQSTM1, TRIM37, TYSND1

Column: 13062_2024_458_MOESM3_ESM.xlsx-cardiac_SCA-Cardiomyocytes_vs_Fibroblasts
Genes (2077): A2M, A2ML1, A3GALT2, AACS, AADAT, AAGAB, AAR2, AASDH, AASDHPPT, AASS, AATF, ABAT, ABCA10, ABCA3, ABCA7, ABCA8, ABCA9, ABCB1, ABCB8, ABCC10, ABCC8, ABCC9, ABCD2, ABCE1, ABHD12, ABHD17A, ABHD17B, ABHD17C, ABHD18, ABHD3, ABI1, ABI2, ABITRAM, ABL1, ABLIM1, ABRA, ABRAXAS1, ABTB1, ABTB2, ABTB3, ACAA2, ACACA, ACACB, ACAD8, ACAD9, ACADM, ACADS, ACADVL, ACAP2, ACAP3, ACAT1, ACAT2, ACBD3, ACBD4, ACBD5, ACCS, ACIN1, ACKR3, ACLY, ACO2, ACOT11, ACOT13, ACOT2, ACOT6, ACOT7, ACOT8, ACOT9, ACOX1, ACOX2, ACOXL, ACP3, ACP6, ACSF2, ACSF3, ACSL1, ACSL3, ACSL4, ACSM1, ACSM3, ACSS1, ACSS2, ACTA2, ACTB, ACTC1, ACTG1, ACTL6A, ACTN1, ACTN2, ACTN4, ACTR10, ACTR1A, ACTR1B, ACTR2, ACTR3, ACTR3B, ACTR3C, ACTR6, ACTR8, ACVR1, ACVR1B, ACVR1C, ACVR2A, ACVRL1, ACYP1, ACYP2, ADA2, ADAM10, ADAM12, ADAM15, ADAM17, ADAM19, ADAM22, ADAM23, ADAM32, ADAM9, ADAMTS1, ADAMTS13, ADAMTS15, ADAMTS17, ADAMTS19, ADAMTS3, ADAMTS7, ADAMTS8, ADAMTSL1, ADAMTSL3, ADAMTSL5, ADAP2, ADAR, ADCK5, ADCY1, ADCY3, ADCY7, ADCY9, ADD1, ADD3, ADGRA3, ADGRD1, ADGRE5, ADGRL1, ADGRL2, ADGRL3, ADGRV1, ADHFE1, ADIPOR1, ADIPOR2, ADISSP, ADK, ADNP2, ADO, ADPGK, ADPRHL1, ADPRM, ADPRS, ADRB1, AEBP2, AFDN, AFF1, AFF3, AFF4, AFG1L, AFG3L2, AFMID, AFTPH, AGAP1, AGAP3, AGAP4, AGAP6, AGAP9, AGBL3, AGBL4, AGBL5, AGFG1, AGFG2, AGK, AGL, AGO1, AGO2, AGO3, AGO4, AGPAT3, AGPAT4, AGPS, AGT, AGTPBP1, AGTR1, AHCTF1, AHCYL1, AHDC1, AHI1, AHNAK, AHR, AHSA1, AIDA, AIFM1, AIG1, AIMP1, AIRIM, AK2, AK3, AK4, AK7, AK9, AKAP1, AKAP10, AKAP13, AKAP17A, AKAP6, AKAP8, AKAP8L, AKAP9, AKIP1, AKIRIN1, AKIRIN2, AKR1A1, AKR1B1, AKR1C1, AKR7A2, AKT1, AKT2, AKTIP, ALAS1, ALDH18A1, ALDH1A2, ALDH1A3, ALDH1L2, ALDH2, ALDH3A2, ALDH7A1, ALDH9A1, ALG1, ALG12, ALG13, ALG14, ALG1L2, ALG3, ALG5, ALG8, ALKBH4, ALKBH5, ALKBH6, ALKBH8, ALMS1, ALPK1, ALPK3, ALS2CL, AMBN, AMBRA1, AMD1, AMDHD2, AMMECR1, AMMECR1L, AMN1, AMOTL1, AMOTL2, AMPH, AMY2B, AMZ1, ANAPC1, ANAPC10, ANAPC11, ANAPC15, ANAPC16, ANAPC4, ANAPC7, ANGEL2, ANGPT1, ANGPT2, ANGPTL1, ANK1, ANK2, ANK3, ANKDD1A, ANKFN1, ANKFY1, ANKH, ANKIB1, ANKLE2, ANKMY2, ANKRD1, ANKRD10, ANKRD11, ANKRD12, ANKRD13C, ANKRD13D, ANKRD16, ANKRD17, ANKRD2, ANKRD23, ANKRD26, ANKRD27, ANKRD36, ANKRD40, ANKRD44, ANKRD49, ANKRD50, ANKRD54, ANKRD6, ANKS1A, ANKS3, ANKUB1, ANO1, ANO2, ANO5, ANO6, ANO8, ANOS1, ANP32A, ANP32B, ANP32E, ANTKMT, ANTXR1, ANTXR2, ANXA1, ANXA11, ANXA2, ANXA4, ANXA5, AOAH, AOPEP, AP1B1, AP1G1, AP1G2, AP1S2, AP2A1, AP2A2, AP3M1, AP4E1, AP4M1, AP4S1, AP5M1, AP5S1, AP5Z1, APBA1, APBA2, APC, APH1A, APH1B, API5, APIP, APLF, APMAP, APOA1, APOB, APOBEC2, APOBEC4, APOD, APOO, APP, APPBP2, APPL1, APPL2, AQP1, AQP7, ARAF, ARB2A, ARF1, ARF4, ARF5, ARFGAP1, ARFGAP2, ARFGEF1, ARFGEF2, ARFGEF3, ARFIP1, ARFIP2, ARFRP1, ARG2, ARGLU1, ARHGAP12, ARHGAP15, ARHGAP17, ARHGAP18, ARHGAP20, ARHGAP21, ARHGAP23, ARHGAP24, ARHGAP26, ARHGAP35, ARHGAP44, ARHGAP5, ARHGAP6, ARHGEF1, ARHGEF10L, ARHGEF11, ARHGEF12, ARHGEF17, ARHGEF2, ARHGEF28, ARHGEF33, ARHGEF4, ARHGEF40, ARHGEF6, ARHGEF7, ARHGEF9, ARID1A, ARID1B, ARID2, ARID3A, ARID3B, ARID4A, ARID4B, ARID5A, ARID5B, ARIH1, ARIH2, ARK2N, ARL1, ARL10, ARL13B, ARL14EP, ARL15, ARL16, ARL17A, ARL2BP, ARL3, ARL5A, ARL5B, ARL6IP4, ARL6IP6, ARLN, ARMC1, ARMC2, ARMC6, ARMC7, ARMC8, ARMC9, ARMCX2, ARMCX3, ARMCX4, ARMCX5, ARMCX6, ARMH1, ARMH3, ARMH4, ARNT, ARPC2, ARPC3, ARPC5, ARPC5L, ARPP19, ARRB1, ARRDC1, ARRDC2, ARSA, ARSB, ARSG, ARSK, ART3, ARV1, ASAH1, ASAH2B, ASAP1, ASAP2, ASAP3, ASB10, ASB11, ASB13, ASB14, ASB15, ASB18, ASB2, ASB3, ASB4, ASB7, ASB8, ASCC1, ASH2L, ASIC2, ASIP, ASMTL, ASNS, ASNSD1, ASPG, ASPH, ASPHD1, ASPSCR1, ASXL1, ASXL2, ASXL3, ATAD1, ATAT1, ATE1, ATF2, ATF4, ATF7IP2, ATG10, ATG101, ATG16L2, ATG2A, ATG2B, ATG3, ATG4B, ATG4C, ATG5, ATL2, ATOSA, ATP11B, ATP13A3, ATP13A4, ATP1A1, ATP1A2, ATP1B1, ATP1B3, ATP2A2, ATP2A3, ATP2B1, ATP2B4, ATP2C1, ATP5F1C, ATP5F1D, ATP5IF1, ATP5MC1, ATP5MC3, ATP5ME, ATP5MJ, ATP5MK, ATP5PB, ATP5PD, ATP5PF, ATP6AP2, ATP6V0A1, ATP6V0A2, ATP6V0A4, ATP6V0E1, ATP6V0E2, ATP6V1A, ATP6V1C2, ATP6V1D, ATP6V1E2, ATP6V1G1, ATP6V1H, ATP7B, ATP8B1, ATP8B2, ATP8B4, ATP9A, ATP9B, ATPSCKMT, ATR, ATRAID, ATRN, ATRNL1, ATRX, ATXN10, ATXN2, ATXN2L, ATXN7, ATXN7L1, AUH, AUNIP, AUP1, AUTS2, AVEN, AXDND1, AXIN2, AZI2, AZIN1, AZIN2, B2M, B3GALNT1, B3GALT5, B3GLCT, B3GNT2, B4GALNT3, B4GALT1, B4GALT3, B4GALT5, B4GALT7, B4GAT1, BABAM2, BACH1, BACH2, BAD, BAG1, BAG2, BAG4, BAG6, BAHCC1, BANF1, BANP, BAP1, BARD1, BASP1, BAX, BAZ1A, BAZ1B, BAZ2B, BBIP1, BBS12, BBS2, BBS7, BBS9, BBX, BCAM, BCAP29, BCAP31, BCAR1, BCAR3, BCAT2, BCCIP, BCKDHB, BCKDK, BCL2, BCL2L1, BCL2L13, BCL2L14, BCL6, BCL7B, BCL7C, BCL9L, BCO2, BCOR, BCORL1, BCR, BCS1L, BDH1, BDH2, BDNF, BDP1, BEAN1, BEST1, BEST3, BET1, BET1L, BEX3, BHLHE40, BHLHE41, BHMT2, BICD1, BICRAL, BID, BIN2, BIN3, BIRC6, BLM, BLOC1S2, BLVRA, BLZF1, BMAL1, BMERB1, BMP1, BMP2K, BMP7, BMPER, BMPR1A, BMPR1B, BMPR2, BMS1, BNIP1, BNIP2, BNIP3, BNIP3L, BOC, BOK, BOLA3, BORCS5, BPTF, BRAF, BRAT1, BRCA1, BRD1, BRD2, BRD7, BRD8, BRD9, BRI3, BRICD5, BRINP3, BRIP1, BRIX1, BRK1, BRMS1L, BRPF1, BRPF3, BRWD1, BRWD3, BSG, BSPRY, BTAF1, BTBD1, BTBD2, BTBD3, BTBD7, BTBD8, BTBD9, BTD, BTF3, BTF3L4, BTG1, BTG2, BTRC, BUB3, BZW1, C10orf143, C10orf71, C11orf21, C11orf24, C11orf71, C12orf60, C12orf76, C14orf180, C14orf93, C15orf61, C16orf95, C17orf58, C17orf75, C18orf21, C18orf63, C19orf12, C19orf18, C19orf47, C1GALT1, C1GALT1C1, C1QB, C1QL3, C1R, C1RL, C1S, C1orf122, C1orf159, C1orf198, C1orf21, C1orf52, C1orf54, C20orf173, C20orf96, C2CD2, C2CD3, C2orf68, C3, C3orf38, C3orf52, C3orf62, C3orf85, C4orf51, C5AR1, C5orf15, C6, C6orf132, C6orf136, C6orf62, C7, C8orf33, C8orf34, C9orf153, C9orf72, C9orf85, CA13, CA5B, CA8, CAAP1, CAB39, CABIN1, CABLES1, CACHD1, CACNA1B, CACNA1C, CACNA1D, CACNA1E, CACNA1G, CACNA2D1, CACNA2D3, CACNB2, CACNG7, CACTIN, CACUL1, CACYBP, CADM1, CADM2, CADPS, CADPS2, CALCOCO2, CALCRL, CALD1, CALM1, CALM3, CALR, CAMK1D, CAMK2A, CAMK2B, CAMK2D, CAMK4, CAMKK1, CAMKK2, CAMSAP1, CAMSAP2, CAMTA1, CAMTA2, CAND1, CAND2, CANX, CAP1, CAPN1, CAPN12, CAPN2, CAPN7, CAPN9, CAPNS1, CAPRIN1, CAPRIN2, CAPS, CAPS2, CAPZA2, CAPZB, CARD19, CARD8, CARF, CARMIL1, CARNMT1, CARNS1, CARS2, CASD1, CASK, CASP10, CASP3, CASP4, CASP8AP2, CASP9, CASQ2, CAST, CASTOR2, CASZ1, CATSPER2, CATSPERD, CATSPERT, CAV1, CAV2, CAV3, CAVIN2, CAVIN4, CBFA2T3, CBFB, CBL, CBLB, CBLL1, CBR3, CBR4, CBX4, CBX5, CBX7, CBY1, CCAR1, CCDC102B, CCDC106, CCDC117, CCDC12, CCDC122, CCDC125, CCDC136, CCDC14, CCDC141, CCDC142, CCDC146, CCDC150, CCDC158, CCDC171, CCDC174, CCDC178, CCDC18, CCDC180, CCDC183, CCDC186, CCDC190, CCDC191, CCDC192, CCDC28A, CCDC30, CCDC32, CCDC39, CCDC43, CCDC50, CCDC57, CCDC59, CCDC62, CCDC66, CCDC69, CCDC7, CCDC73, CCDC82, CCDC85A, CCDC85B, CCDC85C, CCDC88A, CCDC9, CCDC90B, CCDC91, CCDC92, CCDC93, CCDC9B, CCM2, CCN2, CCNB1IP1, CCND1, CCND3, CCNG2, CCNH, CCNI, CCNK, CCNL1, CCNQ, CCNT1, CCNT2, CCNY, CCNYL1, CCP110, CCPG1, CCR10, CCS, CCSER1, CCSER2, CCT2, CCT3, CCT4, CCT6B, CCT7, CCZ1B, CD109, CD14, CD151, CD163L1, CD164, CD274, CD2AP, CD320, CD36, CD4, CD40, CD46, CD47, CD55, CD58, CD9, CD96, CD99, CD99L2, CDADC1, CDAN1, CDC123, CDC14A, CDC16, CDC23, CDC26, CDC27, CDC37, CDC37L1, CDC40, CDC42BPA, CDC42BPB, CDC42EP3, CDC42EP4, CDC42EP5, CDC42SE1, CDC42SE2, CDC5L, CDCA2, CDCA5, CDCA7L, CDH10, CDH11, CDH12, CDH13, CDH18, CDH2, CDH20, CDH3, CDK11B, CDK12, CDK13, CDK14, CDK16, CDK17, CDK19, CDK2AP2, CDK5RAP1, CDK5RAP2, CDK5RAP3, CDK6, CDK8, CDKAL1, CDKL1, CDKL2, CDKL5, CDKN1A, CDKN2AIP, CDPF1, CDR2, CDS1, CDS2, CDYL, CEACAM1, CEBPD, CEBPG, CEBPZ, CEBPZOS, CECR2, CELF1, CELF2, CELF5, CELSR1, CEMIP2, CENATAC, CENPC, CENPN, CENPO, CENPP, CEP112, CEP120, CEP128, CEP131, CEP162, CEP170, CEP192, CEP250, CEP290, CEP295, CEP350, CEP44, CEP70, CEP76, CEP78, CEP85, CEP85L, CEP89, CEPT1, CERCAM, CERS4, CERS5, CERS6, CES2, CES4A, CETN3, CFAP100, CFAP20DC, CFAP299, CFAP36, CFAP410, CFAP418, CFAP44, CFAP47, CFAP52, CFAP57, CFAP58, CFAP61, CFAP69, CFAP70, CFD, CFDP1, CFL1, CFL2, CFTR, CGGBP1, CGNL1, CHAC2, CHADL, CHAMP1, CHCHD1, CHCHD10, CHCHD2, CHCHD3, CHCHD6, CHD1, CHD2, CHD3, CHD4, CHD6, CHD8, CHDH, CHFR, CHIC1, CHID1, CHKA, CHL1, CHLSN, CHM, CHMP2A, CHMP4B, CHMP5, CHMP7, CHPF, CHRD, CHRFAM7A, CHRM2, CHRM3, CHRNA7, CHRNB4, CHRNE, CHST11, CHST12, CHST3, CHST7, CHST9, CHSY3, CHTF8, CHTOP, CIAO1, CIAO2B, CIAPIN1, CIART, CIB1, CIB2, CIBAR1, CIC, CIITA, CINP, CIRBP, CIRSR, CISD3, CISH, CITED4, CKAP4, CKAP5, CKM, CKMT2, CLASP1, CLASP2, CLASRP, CLC, CLCN3, CLCN4, CLCN6, CLCN7, CLDN12, CLDN20, CLDND1, CLEC11A, CLEC20A, CLEC9A, CLGN, CLIC2, CLIC5, CLIC6, CLINT1, CLIP1, CLIP2, CLIP4, CLK1, CLK2, CLK3, CLMN, CLNK, CLNS1A, CLPTM1L, CLPX, CLSTN1, CLSTN2, CLTA, CLTC, CLTCL1, CLUH, CMBL, CMC1, CMC2, CMIP, CMPK1, CMSS1, CMTM4, CMTM8, CMTR1, CMYA5, CNBP, CNGA1, CNGB3, CNIH4, CNKSR3, CNMD, CNN3, CNNM2, CNOT1, CNOT10, CNOT11, CNOT2, CNOT3, CNOT4, CNOT6, CNOT6L, CNOT7, CNOT8, CNST, CNTD1, CNTLN, CNTN3, CNTN4, CNTN6, CNTNAP2, CNTNAP3, CNTNAP3B, CNTNAP4, CNTNAP5, COA1, COA5, COASY, COBLL1, COCH, COG1, COG2, COG3, COG4, COG5, COG6, COG7, COG8, COIL, COL11A1, COL13A1, COL16A1, COL18A1, COL19A1, COL21A1, COL23A1, COL24A1, COL25A1, COL3A1, COL4A2, COL4A5, COL5A3, COL6A2, COL6A3, COL7A1, COL8A1, COLEC12, COLQ, COMMD1, COMMD10, COMMD2, COMMD4, COMMD5, COMMD6, COMMD8, COMMD9, COMT, COMTD1, COP1, COPA, COPB1, COPB2, COPS2, COPS3, COPS5, COPS6, COPS7B, COPS8, COPZ1, COPZ2, COQ10A, COQ10B, COQ2, COQ4, COQ5, COQ6, COQ7, COQ8A, COQ8B, COQ9, CORO1B, CORO1C, CORO2B, CORO6, CORO7, COX11, COX15, COX18, COX19, COX4I2, COX5A, COX6A2, COX6B1, COX6C, COX7A1, COX7A2, COX7A2L, COX7B, COX7B2, COX7C, CPAP, CPD, CPE, CPEB1, CPEB2, CPEB3, CPEB4, CPED1, CPLANE1, CPLX3, CPM, CPNE1, CPNE3, CPNE4, CPNE5, CPNE7, CPNE8, CPNE9, CPO, CPSF3, CPSF6, CPSF7, CPT1A, CPT1B, CPVL, CRACR2B, CRAMP1, CRB1, CRCP, CREB1, CREB3, CREB3L2, CREB5, CREBBP, CREBRF, CREBZF, CRELD1, CRELD2, CREM, CRIM1, CRIP3, CRIPT, CRISPLD1, CRISPLD2, CRK, CRKL, CRLF3, CRLS1, CROT, CRTAC1, CRTAP, CRTC1, CRTC3, CRX, CRYBG1, CRYGS, CRYL1, CRYZ, CSDE1, CSF2RA, CSF3R, CSGALNACT1, CSGALNACT2, CSK, CSKMT, CSMD1, CSNK1A1, CSNK1D, CSNK1E, CSNK1G1, CSNK1G2, CSNK1G3, CSNK2A1, CSNK2A2, CSPP1, CSRNP1, CSRP2, CSRP3, CSTB, CSTF1, CSTF3, CSTPP1, CTBP2, CTC1, CTCF, CTDSP1, CTDSP2, CTDSPL, CTDSPL2, CTIF, CTNNA2, CTNNA3, CTNNAL1, CTNND2, CTNS, CTPS1, CTPS2, CTR9, CTSB, CTSH, CTSL, CTSO, CTSS, CTSV, CTSZ, CTTNBP2, CTXND1, CUEDC2, CUL4B, CUL5, CUL7, CUTA, CWC22, CWC25, CWC27, CWF19L1, CWF19L2, CXADR, CXCL1, CXXC1, CXXC4, CXorf38, CYB561D1, CYB5B, CYB5D1, CYB5D2, CYB5R3, CYB5R4, CYBC1, CYBRD1, CYC1, CYFIP2, CYP27A1, CYP2J2, CYP39A1, CYP3A5, CYP46A1, CYP4X1, CYREN, CYRIB, CYSTM1, CYTH2, CYTH3, CYYR1, CZIB, D2HGDH, DAAM1, DAAM2, DAB1, DAB2IP, DACH2, DACT3, DAD1, DAGLB, DAP, DAP3, DAPK1, DAPK2, DAPK3, DARS2, DAZAP1, DAZAP2, DBF4, DBI, DBNL, DBR1, DBT, DCAF1, DCAF10, DCAF12, DCAF15, DCAF6, DCAF7, DCAKD, DCBLD1, DCBLD2, DCC, DCDC1, DCDC2, DCDC2B, DCLK1, DCLK2, DCLRE1C, DCN, DCP1B, DCP2, DCTD, DCTN2, DCTN4, DCTN5, DCUN1D1, DCUN1D2, DCXR, DDA1, DDAH1, DDB1, DDHD1, DDHD2, DDI2, DDIT3, DDIT4, DDO, DDR1, DDR2, DDRGK1, DDX1, DDX10, DDX17, DDX18, DDX23, DDX24, DDX27, DDX31, DDX3X, DDX41, DDX42, DDX46, DDX49, DDX5, DDX54, DDX55, DDX56, DDX6, DDX60L, DEAF1, DECR1, DEF8, DEGS1, DEK, DELE1, DENND1A, DENND1B, DENND2A, DENND3, DENND4A, DENND4B, DENND4C, DENND5A, DENND5B, DENND6A, DEPDC4, DEPTOR, DERA, DERL1, DERL2, DES, DESI2, DET1, DEUP1, DEXI, DFFA, DFFB, DGAT1, DGCR2, DGCR6L, DGCR8, DGKA, DGKB, DGKD, DGKG, DGKH, DGKI, DGKZ, DGLUCY, DGUOK, DHFR, DHODH, DHRS1, DHRS4L2, DHRS7, DHRS7B, DHRSX, DHTKD1, DHX15, DHX29, DHX30, DHX32, DHX34, DHX35, DHX57, DHX9, DIAPH1, DIAPH3, DICER1, DIP2A, DIP2B, DIPK1B, DIPK2A, DIPK2B, DIS3L, DIS3L2, DISC1, DIXDC1, DKC1, DKK3, DLAT, DLC1, DLD, DLG1, DLG2, DLG3, DLG5, DLGAP2, DLGAP4, DLL1, DLL4, DLST, DMC1, DMD, DMGDH, DMPK, DMTN, DMXL1, DNA2, DNAAF3, DNAAF9, DNAH10, DNAH11, DNAH12, DNAH14, DNAH17, DNAH2, DNAH3, DNAH5, DNAH9, DNAI7, DNAJA1, DNAJA3, DNAJA4, DNAJB11, DNAJB14, DNAJB2, DNAJB5, DNAJB6, DNAJB9, DNAJC1, DNAJC10, DNAJC11, DNAJC13, DNAJC16, DNAJC19, DNAJC2, DNAJC21, DNAJC27, DNAJC30, DNAJC4, DNAJC6, DNAJC7, DNAL1, DNASE1, DNASE1L1, DNASE1L2, DNER, DNM2, DNMBP, DNMT3A, DNPEP, DOCK11, DOCK2, DOCK3, DOCK5, DOCK6, DOCK7, DOCK8, DOCK9, DOHH, DOK5, DOK6, DOK7, DOP1A, DOP1B, DORIP1, DPCD, DPF3, DPH1, DPH2, DPH3, DPH6, DPH7, DPM1, DPM2, DPM3, DPP10, DPP4, DPP7, DPP8, DPY19L1, DPY19L2, DPY30, DPYD, DR1, DRAP1, DRC2, DRC3, DRC8, DRG1, DSC1, DSC2, DSE, DSG2, DSP, DST, DSTN, DSTYK, DTNA, DTNB, DTWD1, DTWD2, DUOX1, DUOX2, DUS2, DUSP1, DUSP11, DUSP16, DUSP2, DUSP22, DUSP23, DUSP7, DUSP8, DUT, DVL1, DVL2, DVL3, DYM, DYNC1I1, DYNC1I2, DYNC1LI1, DYNC1LI2, DYNC2H1, DYNC2LI1, DYNLRB1, DYNLT1, DYNLT3, DYRK1A, DYRK2, DYRK3, DYSF, DZIP1, DZIP1L, DZIP3, E2F4, E2F5, E2F6, E4F1, EARS2, EBAG9, EBF3, EBNA1BP2, EBP, ECD, ECE1, ECH1, ECHDC1, ECHDC2, ECHS1, ECI2, ECM1, ECSIT, ECT2L, EDA, EDC3, EDDM13, EDEM2, EDEM3, EDF1, EDNRA, EDNRB, EDRF1, EEA1, EEF1A1, EEF1A2, EEF1AKMT1, EEF1D, EEFSEC, EEIG2, EFCAB11, EFCAB13, EFCAB14, EFCAB6, EFEMP1, EFEMP2, EFHC2, EFNA5, EFR3A, EFR3B, EFTUD2, EGF, EGFR, EGLN1, EGLN3, EHBP1, EHBP1L1, EHD1, EHD2, EHD3, EHD4, EHMT1, EHMT2, EI24, EID1, EIF1, EIF1AX, EIF1AY, EIF1B, EIF2A, EIF2AK2, EIF2AK3, EIF2AK4, EIF2B2, EIF2B4, EIF2D, EIF2S2, EIF3C, EIF3D, EIF3E, EIF3H, EIF3I, EIF3J, EIF3K, EIF3M, EIF4A1, EIF4A2, EIF4A3, EIF4B, EIF4E, EIF4E2, EIF4E3, EIF4EBP2, EIF4G1, EIF4G2, EIF4G3, EIF4H, EIF5, ELAVL1, ELF1, ELF2, ELK3, ELK4, ELL2, ELMO1, ELMO2, ELMOD1, ELMOD3, ELN, ELOB, ELOC, ELOVL2, ELOVL5, ELOVL6, ELP1, ELP2, ELP3, ELP4, ELP5, EMB, EMC10, EMC2, EMC3, EMC4, EMC7, EMC9, EME2, EML1, EML2, EML3, EMP3, ENAH, ENDOV, ENKUR, ENO1, ENO3, ENO4, ENOSF1, ENOX1, ENOX2, ENPP1, ENPP5, ENTHD1, ENTPD1, ENTPD3, ENTPD4, ENTPD5, ENTPD6, ENTPD7, ENTREP1, ENY2, EOGT, EP300, EP400, EPAS1, EPB41, EPB41L2, EPB41L3, EPB41L4A, EPB41L4B, EPB41L5, EPC1, EPC2, EPG5, EPHA2, EPHA3, EPHA4, EPHA5, EPHA6, EPHA7, EPHB1, EPHX1, EPHX2, EPM2A, EPRS1, EPS15, EPS15L1, EPS8, ERAL1, ERAP1, ERAP2, ERBB2, ERBB4, ERBIN, ERC1, ERC2, ERCC1, ERCC2, ERCC3, ERCC4, ERCC6L2, ERCC8, ERG, ERG28, ERGIC1, ERGIC3, ERI3, ERLIN1, ERMAP, ERN1, ERO1A, ERP44, ESAM, ESCO1, ESF1, ESR1, ESRRA, ESRRB, ESRRG, ESYT2, ETF1, ETFA, ETFDH, ETFRF1, ETNK1, ETNPPL, ETS2, ETV1, ETV5, ETV6, EVC2, EVI5, EVI5L, EVL, EWSR1, EXD1, EXD2, EXD3, EXOC1, EXOC4, EXOC6, EXOC6B, EXOC7, EXOG, EXOSC1, EXOSC7, EXOSC8, EXT1, EYA1, EYA3, EYA4, EZH2, EZR, F3, F5, F8, F8A1, FAAP100, FABP3, FADS1, FADS2, FADS3, FAF1, FAHD2B, FAM107A, FAM110B, FAM114A1, FAM114A2, FAM120A, FAM120B, FAM120C, FAM124A, FAM131A, FAM135A, FAM149B1, FAM151A, FAM161B, FAM162A, FAM168A, FAM168B, FAM169A, FAM174A, FAM174B, FAM178B, FAM180A, FAM184B, FAM185A, FAM194C, FAM20B, FAM20C, FAM216B, FAM217A, FAM217B, FAM219A, FAM219B, FAM221A, FAM222B, FAM227B, FAM228B, FAM229B, FAM234A, FAM241A, FAM25C, FAM3C, FAM43A, FAM47E-STBD1, FAM50A, FAM53C, FAM76A, FAM78B, FAM81A, FAM8A1, FAM91A1, FAN1, FANCC, FANCD2, FANCI, FANCL, FANCM, FANK1, FHIP1A, FLACC1, GARIN1A, GASK1B, GET3, GOLM2, HAPSTR1, HDIP1, HYCC1, IFT38, IHO1, INSYN2A, ITPRID1, LTAP1, MAPDA, MICOS13, MIDEAS, MIMS1, MIX23, MTRES1, NALF1, NALF2, NIBAN1, NIBAN2, NOPCHAP1, PABIR2, PEX39, POPDC1, PSME3IP1, QTGAL, REDIC1, RIMOC1, RUSF1, SACK1B, SHFL, SHOC1, SIRAL2, SLC49A4, SPACDR, SPMIP6, TAFA1, TAFA2, TASOR, TASOR2, TLE5, TOP6BL, TRAPPC14, TSBP1, TSLIG2, TSLIG3A, TSLIG3B, UQCC6, XTBD1, ZBED8L, ZFTRAF1, ZNG1A, ZNG1B, ZNG1E, ZNG1F

Column: 13062_2024_458_MOESM3_ESM.xlsx-cardiac_SCA-Left_Atrium_vs_Right_Atrium
Genes (489): ABCG1, ACADM, ACAP3, ACSL1, ACTR8, ADAM18, ADAMTSL3, ADGRD1, ADGRL1, AFDN, AFF3, AGL, AIFM2, AKIP1, AKR1B1, ALCAM, ALDH1A2, ALG11, AMDHD2, AMPH, ANGPT1, ANKRD18A, APBB1IP, APOD, AQP1, ARHGAP18, ARL14EP, ASB13, ASB4, ASB8, ASPG, ASRGL1, ASS1, ASTN2, ATP2C2, ATP6V1D, AZGP1, B4GALNT2, BBS2, BCL3, BCL6, BCOR, BEX4, BMP10, BMP5, BPGM, BRINP3, BTBD1, C19orf25, C1QTNF1, C3, CACNA1D, CACNA2D2, CACNB4, CADPS2, CAMK1D, CAMK2A, CAMK2B, CAMK2N1, CARHSP1, CARMIL1, CASD1, CATSPERG, CBLL1, CCDC90B, CCL2, CCNC, CCT2, CCZ1, CD36, CD96, CDC37, CDCA2, CDH1, CEBPG, CEBPZ, CES4A, CFAP251, CFAP54, CGGBP1, CHRDL2, CHST11, CIAPIN1, CLINT1, CLPX, CMPK1, CNTN5, CNTNAP2, CNTNAP3, COBL, COCH, COL11A1, COL13A1, COL16A1, COL19A1, CPAP, CPNE1, CPNE5, CPNE7, CRACDL, CREBZF, CSMD1, CSMD3, CSNK1G3, CSRP2, CTNNB1, CTNND2, CTTNBP2, D2HGDH, DACH2, DCBLD2, DDX24, DDX5, DHODH, DIDO1, DISC1, DLAT, DMKN, DMXL2, DNAH2, DNAH7, DNM1L, DPP10, DROSHA, DUSP22, DYNC1I1, EBNA1BP2, ECT2L, EFHC2, EIF4EBP2, ELAPOR2, ELOVL6, ENOX1, ENTREP2, EPB41L4A, EPHA2, EPHA5, ERAP1, EREG, ERP44, EXOG, EXTL3, F5, FABP4, FAM107A, FAM194C, FAM53C, FAM78B, FANCA, FASTKD2, FBN2, FBXO38, FGD6, FHL2, FMN1, FN3K, FOXN2, FOXO3, FOXP1, FRS2, FXR1, GAB3, GABRA3, GABRA4, GABRB2, GADD45B, GALNT16, GAN, GATA5, GCOM1, GLDN, GNA13, GNG7, GNPDA1, GNPDA2, GORASP2, GPC4, GPHN, GPI, GPR157, GRIN3A, GSE1, GSK3B, GUF1, HBP1, HBS1L, HCN2, HCN4, HDAC5, HDDC2, HDGFL3, HNRNPDL, HS3ST3A1, HSF2, HTATSF1, HTR4, IDS, IGSF1, IL16, IL1RAPL2, IL20RA, INO80D, INPP4B, IP6K2, ISCA1, ITGA3, ITGA6, ITLN1, ITPR2, JUNB, KANTR, KCNH7, KCNIP2, KCNK13, KCNMB2, KCTD9, KIAA0319, KIF26B, KLHL28, KSR2, L3MBTL4, LAMB4, LBH, LCLAT1, LDLRAD4, LGR6, LIMCH1, LIMK2, LIN9, LINGO1, LMBR1, LMO4, LRCH4, LRP4, LRP5, LRPPRC, LRRC1, LRRC14B, LRRC2, LRRFIP1, LRRN3, LRRTM4, MAD1L1, MAML3, MAMLD1, MAN1C1, MAN2B1, MAP3K20, MAPKAP1, MAPKAPK2, MARCKS, MBP, MCOLN3, MED10, MED20, METTL17, MFSD12, MIB1, MINK1, MKRN2, MLYCD, MRPL15, MRPS25, MRPS31, MS4A5, MSANTD4, MTHFD2L, MTMR1, MTRF1L, MTTP, MYH6, MYL7, MYOT, NAP1L4, NAV3, NECAB1, NEXMIF, NFIC, NID2, NIF3L1, NKAIN3, NMNAT2, NOAZFP, NPIPA1, NPTXR, NRG3, NSA2, NTM, NTN1, NTNG2, NTRK2, OCRL, OPLAH, OSBPL1A, OSBPL3, OSBPL6, PAK1, PAPOLA, PARD6B, PCF11, PDLIM1, PDLIM7, PDSS1, PEX1, PEX10, PEX26, PEX5L, PGBD5, PIK3R1, PIPOX, PITPNM2, PKNOX2, PLCB1, PLCB2, PLCL1, PLD5, PLEKHA7, PLEKHB2, PNISR, PNPLA7, POGZ, POPDC3, POTEI, POTEJ, PPHLN1, PPM1L, PPP1R42, PPT1, PPTC7, PRG4, PRKD1, PRPF39, PSMD14, PSMD7, PTAR1, PTP4A3, PTPRJ, QTRT1, RAB3IP, RAB40C, RABL2A, RAD23B, RAI1, RANBP9, RAP2C, RAPGEF1, RARS2, RASGEF1B, RASSF3, RBM12B, RCAN2, RCBTB1, RDX, REC114, REEP3, RFC1, RFX2, RGS6, RIC1, RMND5A, RNASEH2B, RNF122, RNF14, ROBO2, ROR2, RP9, RPE, RRP15, RUNX1, RWDD1, SAA1, SAP30, SAT1, SCAF11, SCAMP5, SDR39U1, SEC13, SEMA4B, SERPINB6, SF1, SFRP1, SGCE, SGCG, SH3GL3, SHANK2, SHD, SIPA1L2, SIRT2, SLC12A7, SLC16A5, SLC1A1, SLC25A25, SLC25A27, SLC35F2, SLC36A1, SLC38A1, SLC5A12, SLC9C1, SLIT3, SLPI, SMAD6, SMAD9, SMARCD3, SMC6, SMTN, SNAP47, SNTG2, SNX13, SOCS3, SOCS6, SOX4, SPATA21, SPEG, SPRTN, SPTBN4, SRA1, SRGAP2C, SRPK3, SRRM4, STAB1, STIM2, STK11, STX3, SUCLG2, SUSD4, SYDE2, SYMPK, SYPL2, TATDN1, TBC1D14, TCF15, TCF7L1, TEX36, TGFBR2, TMC6, TMEM161A, TMEM161B, TMEM184A, TNFRSF21, TNIK, TNS3, TOGARAM2, TOMM70, TOP6BL, TPD52L1, TRABD2B, TRAPPC6B, TRPC4, TSC22D1, TSPAN18, TSPEAR, TXNL1, TYRP1, UBAC1, UBALD1, UBE2E2, UBE2G2, UBLCP1, USP10, VEGFB, VPS29, VPS37B, WAPL, WASHC2A, WASL, WIPI1, WWOX, XPO7, YAP1, YPEL2, ZBTB24, ZBTB4, ZC2HC1C, ZCCHC24, ZDHHC5, ZER1, ZFX, ZHX1-C8orf76, ZNF100, ZNF322, ZNF385B, ZNF536, ZNF680, ZNF682, ZNF730, ZNF778, ZNF84, ZNF846, ZNF862
